Paper: PMC11565970
Gene lists read by software from the paper's tables and supplementary files (Rummagene). Names were converted to human gene symbols, whatever the organism studied; row order is not kept.

Column: media-2.xlsx-Suppl_Table_5-Unnamed_2
Genes (599): GPX3, TMEM53, CACNB2, ACYP2, VMP1, MORC4, SLC25A20, ZEB2, ALG2, GABARAPL1, ATP5MK, NOP9, ACP6, FASTKD4, MRTFB, ECE1, FGFR4, RAP1GAP, EYA1, DBI, POLRMT, PLCB2, PRKAG2, ITPK1, SKA2, ZFYVE9, KIF13A, BOLA3, MPPE1, CEBPG, MMP7, MAPK7, TMEM120B, MRPS25, ARAP1, SNRPF, UBL7, TAF13, PSMB6, COPS2, ATG3, RERE, COX6A1, ALKBH7, FAT4, FBF1, CHIA, FAM117B, TNIP2, DUSP22, NT5DC3, DCUN1D5, MIX23, GTF2F2, MRPL21, SRGAP1, OGFR, COL11A1, CISD3, GCHFR, CHIT1, GOLGA7, DPY30, AFDN, PSMA5, COX4I1, FTSJ1, TRMT1, ATP2A2, BTBD10, PEG3, ABHD13, KCP, CAPS2, PSMB7, PAH, AGGF1, TOR1AIP2, CEP162, ERCC8, BCHE, PC, GSTO1, HPS6, GUK1, SELENOW, ALDH3B1, POMP, TMED3, TRPC4AP, CCDC170, LBX1, CCT8, TTC27, TMEM64, MICOS10, RPL7, DDR2, UBE2I, ARMC6, GNL1, ZNF384, MAOA, PIK3R4, C3, LTO1, CHCHD4, RXYLT1, GLTP, EIF3I, UCHL3, CCNH, RABGGTA, THSD4, TMEM50B, ATG101, SF3B6, SLC7A9, DAP, PIGK, UCHL5, NSD1, SELENOK, DMD, ARRDC3, HCN3, ABCC5, ATP6AP1, NCOA4, TOPBP1, SOCS7, PPP1R9A, DYRK2, PSMB3, SCO1, PTRHD1, DYNLT1, DRC4, WDR83OS, TM2D3, FADS2, CACYBP, TIMM10, PPWD1, TG, FHOD1, MRGBP, CDO1, COPZ1, TMCO1, PSMA6, APC2, CYCS, SLC7A6, LDAH, OAZ2, SLCO1B3, COQ4, VARS1, VWC2L, ERCC2, CEBPZ, CALM3, DAD1, MSH6, KLHL6, B3GAT3, MAEA, DCTN6, NECAB1, DNM1L, UNC79, COPS3, MEP1A, CSDE1, CPE, NMNAT1, FLOT1, RUVBL2, MRPL46, SLC35F5, TAB2, TENM1, HAPSTR1, CMPK1, RBBP6, DTD2, DPY19L3, GOLGA3, SLC6A2, MYORG, OGDHL, RHOBTB1, PDIA5, RBFA, PLOD1, SF3B5, KIF13B, IMPA1, ABHD17B, COX5B, MYCBP2, UBE2Q1, TRMT112, USP3, TUBA3D, MAPDA, JOSD1, USP14, MORC2, SRP54, SRP14, GSE1, PFDN6, DUSP3, SPCS1, FBXO11, MRPS28, ZFYVE27, SAMD8, INTS5, PFDN4, RPL39, AHCTF1, CDC50A, EIF1B, AIFM1, DCTN3, SFT2D2, DCAF6, ROBO3, PDE3B, ADAMTS9, DOLPP1, MELTF, RABGGTB, KIAA0753, MINDY4, OTUD3, FAM76B, NDUFA6, COMMD7, ITGAV, RPL27, EARS2, TTC28, TNRC6C, SASS6, MRPL53, PTS, ATP6V1D, COPG1, TPT1, SRM, ATXN10, LRFN5, CLNS1A, NDRG3, AP1B1, FKBP8, EXOC8, TMED4, SLC32A1, PRDX4, UTP11, SSR4, FGFR1OP2, GRINA, PARN, TIMM17B, SULT1C2, TIMM13, STX16, PSMC3, PYROXD1, YIPF5, GM2A, CDC27, EMC10, LIPF, C15orf61, DDOST, SLC6A1, FRMD6, TOP3B, THG1L, BOLA2B, TGIF2LX, MDP1, BMS1, POLR3H, PHF5A, CDK5RAP3, SORBS1, FAM114A2, MPND, DYNLL1, PLXNA4, CHRAC1, HOOK3, MMP9, TMEM245, RASGRF1, AAGAB, BORCS5, HS3ST2, HSPA9, CRHR1, HMBS, COMMD3, ATP5F1D, DYNLT2B, SIGLEC1, SOX17, ATP6AP2, TUSC3, ASF1A, SCG5, PSMA1, HYPK, KCNC4, BORCS8, H2AC7, AQP4, SPAG7, NDUFB3, EXT2, PTRH2, WDR43, SLC6A8, HSPG2, FYB1, IKZF5, SLC17A5, ONECUT1, BAK1, UBL5, NDUFAF3, NAPRT, SELENOF, TTC1, ZPR1, SBF1, RPL37A, NAA10, BRD4, CCDC124, MPRIP, CCDC93, AOC1, USP20, THOP1, NFYA, AASS, SLC25A46, COL26A1, PTPA, UFD1, CZIB, BANF1, ZDHHC20, GGNBP2, EEA1, ANKRD10, JMJD8, SDR16C5, CCDC167, ALKBH3, FEN1, TAF3, TBCB, NDUFA5, SDHAF4, TNRC18, EIPR1, COPS7B, CRIM1, PSME3IP1, ATP5ME, SLC4A7, RAB5IF, SMNDC1, ZNHIT1, ERP29, ZBTB48, EVI5, ANXA6, NPC2, MBTPS1, CHAT, NUDT21, SIGMAR1, COP1, LSM1, FUT2, MMP15, HPGDS, PDCL, ATRN, HGSNAT, ATG13, USP8, PHF12, DHRS12, LSM3, PITPNB, CARNMT1, UFC1, PSMA8, DST, RBCK1, ACBD6, ADAMTSL4, POMT1, B4GALT7, PTDSS1, IER3IP1, VBP1, PRKCH, RYR2, BAP1, KL, NUP58, PFDN5, PSMD14, SRSF10, BAZ2B, TUBA4A, CHMP1B, LRPAP1, MYD88, ELAPOR1, NDUFV2, PABPN1, LAMA2, ING4, LHFPL2, NDUFA12, MRPL15, TBCD, SLIRP, DPY19L1, TTC33, RMND5A, SNAP25, RPL22, DCAF8, BLTP1, SLC24A2, BTBD8, TSPAN7, KIAA0513, POP7, EMC4, SH3GLB1, LSM7, PLEKHH2, SNX9, PFDN1, ALDH1A2, PPP1R15A, ISOC1, FBXO22, EIF4A3, DNAJC12, ERH, NFAT5, ATP6V0B, PGS1, TARDBP, CNOT10, DCAF17, EMC3, COL5A2, MICALL2, TTC32, PLCXD3, MYL6, TGM7, NFYB, BRIP1, ATP5PF, CYB5B, NDUFS6, TMED2, ZC4H2, PSMC5, SELENOT, PTN, PSMD7, ABAT, CACNG8, CSNK2B, LIN52, ATP1B1, TNN, RHBDL3, GLRX, COA4, SUDS3, EIF2B1, ACTR10, CUBN, JPH3, UBE2L3, STX6, GTF2A2, PDE6D, SUGCT, PEBP4, GPX1, TP53BP1, FTH1, PIGS, ACTG1, ARFGAP1, TMEM65, KCNH4, SLMAP, BRSK1, ARHGAP42, NPLOC4, JARID2, CTSF, CHMP1A, PSMD11, NPHS1, FAU, P3H1, NAPA, MTMR9, TRAPPC4, ATG12, TBC1D24, ARHGEF3, NR1H3, GNB5, CNOT6L, DCTN5, RNF38, NIT1, PRKAR2B, CCDC25, ZMAT3, TMEM135, STK40, GSTA2, TMEM35A, VPS37B, PHB1, RABIF, GRK6, SLC25A26, EIF3K, PIK3CA, SELENOI, KMO, CWF19L1, MRPL55, RAPSN, SLC37A4, MEOX2, CPSF3, LATS1, TEX15, NEDD8, HMCN1, ACSF3, MEF2C, PITPNA, MAP2, BPNT2, GLIPR1, TXN, SAP130, AGPS, SNRPE, CUEDC2, TUBB4B, ATL2, DCTN4, LENG8, SLC30A7, NAV2, SDF2, WARS1, ZMAT5, ZNF800, MED7, RDX, FAAH2, ATP6V1A, ATP6V0E1, B3GNT7, CSRP1, CCDC154, SNX25, CHN1, SAT2

Column: media-2.xlsx-Suppl_Table_6-Unnamed_2
Genes (7): WDR64, ANKAR, TBATA, KCNN2, CREB1, CYP4V2, OGFR

Column: media-2.xlsx-Suppl_Table_15-Unnamed_2
Genes (189): TIMM21, ITGA9, GLIS2, NUP58, SSH3, FAN1, RABL3, NPHP3, CCDC86, RASL10B, REV3L, KCNQ1, RAX, BSCL2, MED12, IBTK, HYKK, TAF1A, AP2M1, DNAAF19, TTLL5, BBS1, RNF181, FRRS1, GALT, GPR52, SLC23A2, RASA3, STAMBPL1, SLC18B1, IQCC, ASB10, SPON1, STX6, H3-4, FBXW10, PI4KA, LRP2BP, DTX3L, MICU3, TLR2, CFAP45, INTS13, MSL3, ARHGAP5, SLCO4A1, LYPLAL1, IGBP1, NEO1, COA4, GPR84, MAPK15, RTEL1, GRIA2, FAAP24, DPY19L3, ACOT9, SLC30A2, OSGEP, MMD, PIH1D2, MBOAT7, CFAP263, CHMP4B, IFTAP, SDF2, NPY5R, RAD51C, TRIP11, CCDC60, PRPF39, MYO1H, MKLN1, TRPT1, CBS, EML5, SAV1, ZDHHC24, GORAB, REV1, PEX26, DRC5, GYS2, NDP, GCLC, SPHK1, KLHL3, LBR, STXBP5, IRX5, ARG2, XRRA1, DDAH1, SLC2A13, TOGARAM1, PHOX2B, BBS4, SLX1A, ARPC5, DUSP22, CA10, THOC1, TMC3, CDC16, GPS1, COX5A, SPART, MSL1, MBNL2, PPP4R4, PUDP, CBY1, GABBR2, CPSF1, NABP2, SNAI2, MAP3K7, SLC22A3, EN2, PDZRN3, DNAJB13, RBM17, TTC6, QSOX2, ITGA7, ACOX3, INTS14, ARPC2, CHPF, CLP1, DRC12, DNAI3, GREM2, C16orf89, GTF2H3, ZBED5, TBXAS1, LPGAT1, PPEF1, ELP3, RSPH10B, PUS3, PKD2, CEP83, BRAF, OGFR, MUC4, SMYD4, COA6, C18orf21, ERGIC3, CFAP144, CASK, KLHDC8B, TMEM138, MAN2B1, WDR37, SLC49A4, PSTK, PRSS12, WDR70, SLC32A1, SLC24A5, WDR6, C20orf96, TOR1AIP2, DNAAF4, UBR4, DCP1A, SETMAR, TTC21B, PLD6, SSBP1, CASP8, TIAL1, TP63, TMEM216, ATP6V0D1, FUT1, RNF26, PARK7, CCNT2, MYO15A, DMAP1, CASP7, NFU1, WNT1, AKNA, GNAQ
